Gene lists read by software from the paper's tables and supplementary files (Rummagene). Names were converted to human gene symbols, whatever the organism studied; row order is not kept.

Genes (6): WIF1, DKK1, NKD1, JUN, AXIN2, WNT6
Column: ECAM2021-7782963.nxml--Gene
Caption: AXIN2, and WIF1 while inhibiting positive regulators of WNT/β-catenin signaling, including WNT6 and Jun (**Table 1**)  Key genes related to WNT signaling that were affected by nobiletin treatmentNKD1AXIN2WIF1DKK1WNT6JUN

Paper: PMC8739175
